Gene lists read by software from the paper's tables and supplementary files (Rummagene). Names were converted to human gene symbols, whatever the organism studied; row order is not kept.

Genes (12): MSH2, FANCM, RAD51D, RAD51C, MLH1, BRIP1, BRCA1, BRCA2, PALB2, ATM, MSH6, PMS2
Column: 41467_2025_60655_MOESM2_ESM.xlsx-Supplementary_Data_3-HGSOC_cohort_vs_All_Gnomad

Genes (29): CCNE1, TPM4, EZH2, NF1, BRD4, IL21R, CDC73, QKI, ATRX, RAD51B, ERBB4, PCMTD1, CEBPA, STAG2, MECOM, NSMCE2, FAAP24, H3C2, NIPBL, PPP4R2, RHPN2, CTNNB1, PTEN, RB1, GMPS, FOXO3, CASP8, SRGAP3, TBL1XR1
Column: 41467_2025_60655_MOESM2_ESM.xlsx-Supplementary_Data_7-transecting_gene

Genes (52): CANT1, BMPR1A, ASXL2, POLE, CASP3, NSD3, RAD17, CREBBP, EIF1AX, DNMT3A, ZCCHC8, SETDB1, NCOR2, NT5C2, SETD1B, CEP43, TCEA1, RB1, ASPSCR1, BCL7A, SUFU, ZFHX3, MYCN, MYB, ARID1B, TRAF7, NCOA1, ARHGEF10, RAC1, NUP98, FANCA, WDCP, PMS2, PTEN, SDHA, BIRC6, NUTM2D, AFDN, TCF7L2, NFKB2, EZR, LATS1, LEPROTL1, NSD2, TSC2, PCM1, ESR1, NTHL1, RAP1GDS1, WRN, ARID1A, AXIN1
Column: 41467_2025_60655_MOESM2_ESM.xlsx-Supplementary_Data_9-gene

Genes (6): PTEN, CEBPA, TPM4, CEP89, RB1, CCNE1
Column: 41467_2025_60655_MOESM2_ESM.xlsx-Supplementary_Data_10-gene_short_name

Genes (25): NBPF1, PABPC1, AHNAK2, ERVV-2, SPRR2E, KRTAP4-7, BRCA1, NF1, CCDC74B, HYDIN, SLC35G5, RB1, SUSD2, TP53, NBPF3, LILRB1, CDK12, KRTAP9-2, PARG, NANOGP8, ZNF417, USP32, TAS2R43, KRTAP4-11, UBB
Column: 41467_2025_60655_MOESM2_ESM.xlsx-Supplementary_Data_11-GENES

Genes (13): MT-ND4, MT-CO2, MT-ATP6, MT-ATP8, MT-ND6, MT-ND5, MT-CO1, MT-CYB, MT-ND4L, MT-ND2, MT-CO3, MT-ND1, MT-ND3
Column: 41467_2025_60655_MOESM2_ESM.xlsx-Supplementary_Data_13-SNV_frequencies_for_mtDNA_mutation_categories

Paper: PMC12215056
